Gene lists read by software from the paper's tables and supplementary files (Rummagene). Names were converted to human gene symbols, whatever the organism studied; row order is not kept.

Genes (760): LAYN, ANO4, NOG, PPIL1, CAMTA2, PLXND1, MUC1, GLIS2, NIPSNAP3A, SLC25A23, PLK1, MAP3K7CL, KNL1, DDB2, HAND2, SUGCT, NFE2L3, RRP15, CDCA3, HELLS, TAF2, F10, CCNB1, DCAF13, PCLAF, OCLN, IL1B, SUPT16H, LCORL, KIF5B, TNS3, YTHDC2, KRR1, IQGAP3, EIF3M, OXCT1, VAT1L, LBR, PNPT1, SENP1, SETBP1, CTSF, TXNDC5, IPO5, ARHGAP24, CEP135, DHFR, PAQR3, ABLIM1, TNFAIP3, IWS1, PBK, STXBP4, HIF1A, DDX39A, MELK, CA12, AGPAT1, IDS, BROX, PGF, STRADB, KIF15, CDC20, NAPG, HK2, GAS6, MIS18BP1, DNASE2, DUSP10, NOL11, P2RY13, SLC31A2, TRIM33, MTMR2, SNX5, TMPO, EML4, HNRNPDL, PLD3, CDC7, RFC3, UBA6, VMP1, POFUT2, SLC6A8, SIKE1, PCBD1, EXOSC8, FASTKD1, SKP2, EEA1, STT3A, ALDH1L2, SGO1, LIMCH1, SMC6, IL7R, FOXM1, NEIL3, ACSL4, RRAS, SIPA1L1, GRAMD1A, ECM1, GEN1, GNA12, ANP32E, STAG1, NOC3L, CCT6A, SPTLC1, G3BP1, SORT1, CENPI, IMMT, CCT2, PCDHGA5, NOP58, AKAP6, COLGALT2, ADAMTSL4, SACK1D, H1-1, NBN, PRIM1, HDAC2, LMNB1, PITPNB, EXO1, TENM3, SRP72, SRBD1, RASSF2, TMEM220, AK4, ZMYM1, PHGDH, RPF2, MRPL42, ARRB1, PIGW, CCNB2, TRIB3, PTPN13, ZNF654, JUNB, PLK4, COX20, MFN1, KIAA1549L, PODN, CEBPZ, GSPT1, CENPK, LGALS8, ZBTB21, XBP1, CCDC47, SRP9, WNT5A, KIF20A, BIRC5, OR4K5, PAK1IP1, LARS1, CDK1, SOD2, OR5H1, TRIM59, RIMS1, CEP57, SYNCRIP, YPEL2, SMC3, PPAT, TMEM150A, PRPF38A, ALG2, MAT2A, NEMF, PUS7L, TRA2B, CAST, ABCE1, CSTF3, KIAA1549, NDC80, RAD51AP1, INTS7, BRCC3, AGPAT5, DDIAS, TP53I3, OPA1, BAZ1A, PSAP, CIP2A, DUSP23, SYNPO, ZNF35, TP53INP1, INTS4, COPS2, STAT2, CERCAM, CHPF, SUV39H2, CRYBG3, TOMM7, ARL6IP1, PLRG1, BLM, ROCK1, ANAPC1, G2E3, CCNA2, UBAC2, SHCBP1, XPOT, PHLDA3, MRPL3, C1R, CKAP5, MAN2A2, PCDHGB7, NASP, NENF, RALGPS2, WDR75, H3-3B, COQ2, SCLT1, AR, DUX4, KLF7, XAF1, MSRB2, HOOK3, HMGN2, SYNE2, RUMY2, ZDHHC1, ZBTB7B, SLC25A24, RPP40, INTS13, ZNF281, CCDC88A, PDE4A, BDNF, ENAH, WDHD1, AOX1, MAP2K3, KIF18B, BRCA1, HSPH1, PEX19, CEP55, TRNT1, IARS1, KNOP1, GPR137B, SCN9A, FANCD2, PRPF38B, SLC9A1, LUC7L3, MAN2B2, SERAC1, IMPA1, USP8, SHC3, RECQL, DMD, CLEC3B, AGPS, FAXDC2, CEP152, MPHOSPH10, TTLL7, SLTM, LRRCC1, TK1, TERF1, HMGN4, TICRR, RUMY3, DDX21, PRC1, GPCPD1, ASNS, CEP43, MZT1, PCGF2, KLHL28, EPRS1, ACTL6A, MPC2, RPL22L1, KIF4A, TSEN15, KIF18A, SUB1, DNAJC2, APOBEC3B, SMC2, DYNC2H1, ZNF146, TRIP13, ESF1, RBL1, RANBP6, ZNF518A, STOML2, SRSF7, GAA, TUBE1, TCIRG1, RDX, LOXL4, HNRNPR, SSB, ZNF280C, ZNF644, H4C12, BDKRB1, INHBB, NUCLEOLIN, BCAS2, ASPM, DBF4, ASF1A, CEP192, UTP20, TSPAN2, MTF2, IFI30, LMOD1, ARID4A, ZNF468, ISLR, HAT1, RPAP3, SRSF6, DOCK4, NCAPG, GLCCI1, LOC389831, MTSS2, HOXC8, SLF1, MTAP, ATL2, SPATA18, TFAM, SERBP1, CDC25C, PSMD1, BTG2, SREK1, LRFN3, NEK2, UTP11, DEPDC1, CEP78, FANCA, MIS18A, SRSF3, SAT2, TEX2, KIF22, GDF5, GMFB, GPSM2, BRIP1, USP1, HLA-DRB4, ATRAID, NUP107, RAD18, HMGB2, CPE, CEP83, ACSS3, LIFR, ACTR3, TNFSF12, MGAT5, PRELP, PAICS, ZNHIT6, USP14, PPIP5K2, GNAI3, CDH2, HMMR, PTTG1, HLA-DQA1, CPAP, KIAA1191, E2F8, RUNX3, RBPJ, USP37, HNRNPM, RAD50, KIF14, KIF2A, VEGFB, SMARCC1, FARSB, POLQ, ATAD5, PCF11, LEP, MAN2B1, PNN, RPL13A, RBMX, CCDC152, UBLCP1, STMN1, CNTLN, MCUB, NRAS, UPF3B, DIAPH3, SRSF2, FANCB, CASP3, C1S, CUL5, ROCK2, ERMARD, VSTM4, PPP1R14A, IBTK, SKA3, MLXIP, CDKN3, NUSAP1, PIGA, GSTT1, OR2J2, AURKB, EIF5B, SESN3, GTPBP4, ESCO2, SMARCAD1, CENPA, MTREX, YME1L1, RBM26, APLN, OR10A6, NSD2, VRK2, PFDN5, NETO2, SERPING1, THOC1, OSTF1, NEDD1, HACD3, TCERG1, IFNA21, SFRP1, ZNG1E, EPSTI1, KRT19, MACO1, DPT, RBM39, XPO1, SGO2, WDR36, CDCA8, DLGAP5, CENPH, APBA1, LTV1, MKI67, RRM2, ARHGAP11B, MR1, IRAG1, KNTC1, GGH, HJURP, THY1, TAF5L, CEP295, NAA25, PLXNA3, CDCA2, SHISA4, PTPRF, ADARB1, POSTN, ZMAT3, YES1, SMC4, CEP290, ZNF300, SRPX2, S100A4, AMD1, UTP18, PRKDC, ST6GALNAC6, LRRC58, INAFM2, CNTRL, NUF2, TFPI, TAF5, TPR, PCM1, ANKRD26, HSPG2, KTN1, ZWILCH, KIF2C, OR52H1, ZCCHC8, EIF2S1, ZFAND1, SLC30A9, PIGT, NUDT21, GAS2L3, PUM3, CEP128, AMZ2, FSIP1, H6PD, H3C11, TMEM130, MCM8, SCRN1, RFC1, NCAPH, PTPRS, FAM241A, APAF1, PIMREG, DONSON, DENND5B, UBE2C, SKA1, TENM4, NREP, EIF4EBP2, TRIB2, GART, PLSCR4, SNRPD3, MTFR2, LAMB2, CDH10, GSTM3, TICAM2, PSMA4, HNRNPD, CWC22, NTM, RPGRIP1L, ZNF107, PRR11, GNL2, NAA15, UGDH, ZC3H15, PGR, ANKH, UBE2S, DOCK11, SMC5, DLD, FAM20A, H4C11, GOLT1B, TEX30, SNX33, PRDX5, RACGAP1, HSPA9, BBS7, RFC4, ABCD3, NRN1, IGFBP5, SLC7A11, CPD, EZH1, NAE1, MAD2L1, BCLAF1, FAR2, DHX15, PSPC1, GTSE1, CWC27, LRP1, SRSF1, SPC24, MYBL2, MAP9, KPNA2, PGAP6, SPIN4, MRPS14, PTPRU, KIRREL3, DEK, PLBD2, DCUN1D5, KIF11, FARP1, PRUNE2, RIF1, HNRNPF, FANCM, HSBP1L1, NIFK, H2AC16, CISD2, DTYMK, HSDL2, CCDC18, EEIG2, OR5D16, PPP1CC, U2SURP, FRYL, ASPA, CDKN1A, UBE2R2, RIOX2, XRCC2, C3, NDC1, SPC25, CKAP2L, TPX2, BRCA2, KIF23, PSAT1, BDP1, PTER, MTIF2, CTAGE15, DNAJC10, DEPDC1B, EPAS1, RBMS2, HLA-C, EPB41L1, FLG2, IER3, CENPE, RUMY4, CENPF, SVEP1, EHD3, TAP2, MYO1D, ARL17A, ANGPT1, HMGB3, CKS2, ZBTB4, NADK2, ENPP2, SEH1L, PARPBP, KIF20B, CHML, BUB1, KIRREL1, ANLN, OIP5, ANP32B, NOL8, PDRG1, GUF1, ARHGAP11A, FNDC10, CHD1, CPQ, COX7A1, CCDC59, STIL, PYROXD1, CSE1L, SMCHD1, MAGEH1, C18orf54, NUP54, TNFAIP6, CEMIP, C8orf88, EIF2AK2, APLP1, CKAP2, RPS23, WDFY2, HOXC13, HNRNPA2B1, ECT2, PSIP1, EPS8, BORA, MPHOSPH9, TOP2A, WASHC4, MARK4, SHPRH, SQOR, AGA, PGAP4, SFPQ, TM4SF4, NPM1, EZH2, SSR1, MECOM, MIS12, PTMA, NOL10, RBM25, EXOC5, CCN5, SFRP2, TOB1, TBX5, MTBP, CDS2, SPAG5, CHEK1, EVC, HMGB1, NEK3, HLA-B, PSMD14, CCDC91, SKA2, POLA1, FLG, GSN, FIGNL1, PRPF40A, TTK, STT3B, PGM2, MARVELD1, RSRC2
Column: Table_1.XLSX-CvT_total_Gene-Gene_Symbol
Caption: Transcriptomic analysis (for the full dataset see **Supplementary Table 1**)  All differentially expressed metabolic genes between control and truncated TDP43 cases  Click here for additional data file

Genes (17): MRPL3, NADK2, MTIF2, SOD2, MTFR2, COX20, SUGCT, ACSS3, P2RY13, SLC25A24, GAA, MRPS14, MPC2, IMMT, DLD, TOMM7, SLC25A23
Column: fnagi-15-1151848.nxml--Unnamed_5
Caption: 25 (mitochondrial carrier, phosphate carrier) member 23 (SLC25A23), and the mitochondrial pyruvate carrier (MPC2, **Table 2**)  Differentially expressed metabolic genes between fibroblasts from control and truncated TDP43 casesSUGCTTOMM7SLC25A23MPC2P2RY13SOD2GAANADK2IMMTMRPS14SLC25A24ACSS3DLDMTIF2MRPL3MTFR2COX20

Paper: PMC10213779
